Paper: PMC8630710
Source: Rummagene, which extracts columns of genes from supplementary tables. Genes are given as human symbols even where the study used another organism, and not in the table's order.

Column: CPT-110-1558-s001.docx-4-Gene
Caption: by the VUMC Institutional Review Board and determined to be non‐human subjects research (Table **S1**)  Supplementary Material  Click here for additional data file
Genes (8): BLK, CTSB, FAM167A, FDFT1, MTMR9, NEIL2, SLC35G5, XKR6

Column: CPT-110-1558-s001.docx-7-Ensembl_GENE_ID; CPT-110-1558-s001.docx-7-Gene
Caption: by the VUMC Institutional Review Board and determined to be non‐human subjects research (Table **S1**)  Supplementary Material  Click here for additional data file
Genes (6): BLK, FAM167A, MSRA, MTMR9, SLC35G5, XKR6

Column: CPT-110-1558-s001.docx-8-Gene; CPT-110-1558-s001.docx-8-Symbol
Caption: by the VUMC Institutional Review Board and determined to be non‐human subjects research (Table **S1**)  Supplementary Material  Click here for additional data file
Genes (7): BLK, CTSB, FAM167A, FDFT1, MSRA, NEIL2, SLC35G5

Column: CPT-110-1558-s001.docx-9-Factor
Caption: by the VUMC Institutional Review Board and determined to be non‐human subjects research (Table **S1**)  Supplementary Material  Click here for additional data file
Genes (5): CUX1, HDAC1, IRF5, MLLT1, THAP1
